Paper: PMC7080576
Gene lists read by software from the paper's tables and supplementary files (Rummagene). Names were converted to human gene symbols, whatever the organism studied; row order is not kept.

Column: v1.xml-TABLE_1-Regulator
Genes (20): AKT1, ATM, BCL2, BRCA1, CBL, CD28, ERBB2, FAS, GSK3B, IKBKB, JAK2, MTOR, NFKB1, NFKBIA, PRKCZ, RAF1, RELA, SP1, TP53, TP73
